Source: Rummagene, which extracts columns of genes from supplementary tables. Genes are given as human symbols even where the study used another organism, and not in the table's order.

Genes (16): MAGEA11, RBMX, SSR4, MBNL3, LDOC1, SOX3, RAP2C, MAGEA1, CSAG2, MAGEC3, CD40LG, MAGED1, ZNF75D, VBP1, TKTL1, MAGEC1
Column: 1471-2407-11-327.nxml--Gene_ID
Caption: for subsequent sequence analysis were selected according to the microarray analysis (RBMX, CSAG2, RAP2C, SOX**3**)  Summary of variants found in the HPCX1 region from Finnish HPC familiesCD40LGLDOC1MAGEA1MAGEA11MAGEC1MAGEC3MBNL3RBMXSUHW3ZNF75

Genes (10): ZNF75D, MAGEC1, RBMX, MAGEA11, MAGEC3, MAGEA1, LDOC1, MBNL3, CD40LG, ZNF280C
Column: 1471-2407-11-327.nxml--Gene

Paper: PMC3162583
